Source: Rummagene, which extracts columns of genes from supplementary tables. Genes are given as human symbols even where the study used another organism, and not in the table's order.

Genes (6): RAD51D RAD51C BRCA2 BRIP1 BRCA1 ATM
Column: ncomms10086-s12.xlsx-supplementary_data_11-Supplementary_Data_11_Gene-based_LOH_analysis_for_rare_missense_variants_in_624_cancer_associated_gene
Caption: Supplementary Data 11Gene-based LOH analysis for rare missense variants in 624 cancer associated genes

Genes (247): GJB2 NQO1 SMAD2 CTNNA1 FANCE MUTYH STK38 MLH1 GBA1 MRE11 BAP1 FANCC EPHA2 IDH2 OTUD7A NBN HGF MNDA DDX5 SULT1A1 CDK12 TMPRSS2 H1-4 SLCO1B3 FGFR1 EPHB2 H4C5 FGFR4 SGK1 DNMT3A KDM5A PMS2 DOCK8 CD79A RAD51B ESR2 NF1 CHEK1 MAP4K1 ODAM RUNX1 RAD54L RPA1 FANCF AJUBA APOL2 TCF7L2 POLE EPPK1 KIT GSTP1 DIS3L2 RHBDF2 MAP3K15 GAB2 ZRANB3 NSD1 MSH2 CRLF2 TNFRSF14 SDHA STAT3 BRCA2 ALK RAD50 IDH1 PALB2 CHEK2 CYP2C19 FLT3 APC BCORL1 SPEN ERBB3 USP9X FANCI DIAPH1 MSH6 TFG TELO2 BRIP1 CDKN1B UROD IRF4 TET2 MET BARD1 HNF1A BRCA1 DIDO1 RAD51C FANCG FANCD2 HAUS3 TOP3B DDR1 FLT1 PARP4 PIK3R1 XPA XRCC3 GPS2 ITGAV BLM FANCL CBLC UMPS AKT1 POLQ EPHA5 CDKN2B CDKN2A TYR PAK5 PARP1 WRN EME2 DAXX CDH1 PDGFRA BAK1 ABCB1 BMPR1A POLD1 PDCD2L ERBB4 ABCC2 KRAS CUX1 CERS2 COMT RPA2 XRCC2 TP53BP1 DDX11 SUZ12 PRKDC MTHFR FGF6 ARHGAP35 ERCC2 ETV4 EP300 CRKL PARP2 RAD52 CYP2C8 TERT FAS RPTOR CHD4 TOP3A LIFR FLCN H2BC5 EPHB6 ABL2 MECOM CASP8 SMARCA4 EXT2 SLX4 CYP1B1 BCR AKT3 GNAS IL7R SLC19A1 LRRK2 FAT1 PARP3 POLK ADGRA2 MGA ETV1 ATM ABCC4 RECQL4 VHL MED23 AURKB FANCB ERCC3 SLC25A13 EGFR DDB2 CDH18 TPX2 HLA-G NOTCH4 JAK1 TRAF7 HFE NRP2 ROS1 MXRA5 COL7A1 MYB EME1 BUB1B ITK RAD51D CD70 AZGP1 POLI MC1R CDH12 EXO1 ACO1 ERCC5 MBD1 PIK3C2G SERPINA1 ERCC4 APCDD1 POLH GRM3 WDR48 CYP3A4 ABCB11 SBDS SMAD4 HMBS FANCM KDM6A BCL2L11 ATR FGF7 CRBN XPC NEIL1 ACVR2A ATRIP FAH H3C2 FANCA PRDM1 FGFR3 DIS3 TIMM17A STX2 IKBKE MAX CNKSR1 PML KAT6A ERCC1
Column: ncomms10086-s3.xlsx-supplementary_data_2-Unnamed_6
Caption: Supplementary Data 2Summary of germline truncation variants identified in 624 cancer associated genes. Rare germline truncation variants (<0.05% MAF in discovery case and control combined) identified in 624 cancer associated genes across 4,034 cancer cases

Genes (32): BRCA1 RAD51D BRCA2 DIS3 RAD51C MSH6 FANCA EME2 PMS2 PARP3 MUTYH CYP1B1 EME1 XRCC2 FANCM BRIP1 FANCG MAP3K15 DDX11 PIK3C2G H1-4 BAP1 MRE11 PALB2 RAD50 CNKSR1 ERCC2 POLK EPPK1 XPC ATM FANCC
Column: ncomms10086-s21.xlsx-supplementary_data_20-Unnamed_1; ncomms10086-s19.xlsx-supplementary_data_18-Unnamed_1; ncomms10086-s13.xlsx-supplementary_data_12-Supplementary_Data_12_Site-based_LOH_analysis_for_rare_missense_variants_in_624_cancer_associated_genes
Caption: Supplementary Data 20Genes with rare germline truncation variants associated with younger age of initial diagnosis for each cancer type

Genes (132): MSH6 POLE RAD54L ATR PMS2 PARP2 FANCI ATRIP APOL2 AKT3 TP53BP1 FLCN BAP1 BAK1 WRN FANCF EPPK1 XPA ABCC4 ODAM EPHB2 RUNX1 HNF1A H4C5 GPS2 ITGAV NQO1 DIS3 TELO2 CASP8 BUB1B CYP2C19 MYB EME2 CRLF2 ABCC2 IDH1 BRCA1 CYP1B1 FGFR4 APC HGF PIK3C2G TET2 COL7A1 FANCA POLI USP9X H1-4 TYR EPHA5 RAD51B FANCM FANCC POLK MUTYH TRAF7 SDHA RECQL4 DIS3L2 UROD ACO1 MNDA RAD51C FANCD2 EXT2 DNMT3A BRCA2 NBN CBLC NRP2 CHEK2 EXO1 KRAS BRIP1 HLA-G FLT3 EME1 ERCC4 CDKN2A ATM SLC25A13 ERCC3 ALK FANCG ERCC2 CNKSR1 XPC COMT SLX4 AURKB BCR ERCC1 FANCL FAT1 SUZ12 FAH RAD50 RAD52 MED23 AZGP1 TOP3A DOCK8 SLC19A1 ADGRA2 PARP4 IRF4 MRE11 ETV4 MAP3K15 HFE RAD51D PALB2 XRCC2 POLQ MC1R IL7R SGK1 ABL2 ESR2 BLM H2BC5 ZRANB3 FLT1 POLH PRKDC ERBB3 GJB2 DDX11 ROS1 PARP3 SBDS
Column: ncomms10086-s9.xlsx-supplementary_data_8-Unnamed_1
Caption: Supplementary Data 8Burden analysis results for Pan-Cancer discovery cohort using rare truncation variants from 624 cancer associated genes in 4,034 cases. The control cohort is ESP 6503 sample set

Genes (46): ATR FANCD2 EME1 SMC1A RPA4 BRCA1 RPA2 TOP3A EXO1 CHEK2 SLX4 RMI1 FANCB FANCL RAD51 REV3L FANCM WDR48 FANCC ERCC4 POLI ERCC1 PMS2 SMC3 BLM FANCG RAD51C FANCA USP1 MLH1 HES1 RMI2 BRCA2 ERCC5 TELO2 XPC FANCE ATM RPA1 POLK TOP3B PALB2 BRIP1 ATRIP FANCF FANCI
Column: ncomms10086-s6.xlsx-supplementary_data_5-Unnamed_1
Caption: Supplementary Data 5Cancer associated gene lists used in this study, including 624 cancer associated genes, 114 cancer susceptibility genes reported in Rahman et al., 47 genes from Fanconi Anemia pathway

Genes (112): WT1 HFE ITK RAD51C TRIM37 DIS3L2 AXIN2 MSH2 CDKN1B EXT1 RET FAH WAS PDGFRA RAD51D MTAP HMBS CDK4 SMARCE1 KIT PTPN11 SERPINA1 CDC73 STAT3 SRY PRSS1 ERCC2 PTEN SDHA EGFR RUNX1 UROD POLD1 NF1 RHBDF2 POLH DOCK8 EXT2 SLC25A13 RB1 SMARCA4 WRN BRIP1 STK11 MET CBL RECQL4 VHL BUB1B TSC2 SDHC FH PALB2 SDHAF2 MEN1 FLCN CEBPA GATA2 GJB2 BMPR1A NBN DDB2 ATM TMEM127 XPC PRKAR1A DICER1 MUTYH TERT DKC1 SMAD4 SDHB COL7A1 TGFBR1 CDKN2A CHEK2 SMARCB1 ERCC5 GPC3 MLH1 TP53 BLM SBDS SOS1 FANCA ERCC4 FANCG ALK BRCA2 BRCA1 TSC1 ERCC3 CYLD BAP1 PHOX2B PMS2 CDH1 NF2 XPA SDHD ABCB11 MAX HRAS POLE GBA1 MSH6 FANCC APC SUFU PTCH1 SH2D1A ELANE
Column: ncomms10086-s6.xlsx-supplementary_data_5-Unnamed_2

Genes (26): PIK3C2G HLA-G XRCC2 CYP1B1 RAD51D BRCA2 TYR PMS2 PALB2 BAK1 EPPK1 XPA BRCA1 FANCA RAD51C ATM DDX11 BRIP1 MSH6 EME1 CNKSR1 EME2 FANCG FANCM RAD50 ATR
Column: ncomms10086-s4.xlsx-supplementary_data_3-Unnamed_6
Caption: Supplementary Data 3Rare germline truncation variants (<0.05% MAF in case and control combined) identified in 32 genes of interest across 1,627 validation cancer cases

Genes (64): HGF HSP90AB1 SMARCA4 TP53 IGF1 EIF3A NF1 NCOR1 PIK3CA FLT1 KDR SMARCB1 EPHB1 CYP2D6 CHEK2 KRAS AURKB BCOR B2M CARD11 ATR ADGRA2 APC NRAS CCND2 BRWD3 DDX11 NOTCH3 MAP4K1 CRKL FANCB WNK1 ERCC3 ARID5B BUB1B INPPL1 CHD4 VEZF1 MAPK8IP1 INHBA DDR2 EML4 SMAD4 MAPK1 PTEN PBRM1 FAT3 GRM3 POLD1 RB1 KDM6A FGFR3 TENT5C SOS1 TSC2 AKT3 GUCY1A2 ACO1 BCL6 BABAM2 TMPRSS2 SETDB1 NFE2L2 EWSR1
Column: ncomms10086-s17.xlsx-supplementary_data_16-Supplementary_Data_16_Somatic_and_Germline_Mutation_relationship_mutually_exclusivity_co-occuring_for_individual_cancer_type
Caption: Supplementary Data 16Somatic and Germline Mutation Relationship (mutual exclusive/co-occuring) for individual cancer types. The genes used are 34 burden test significant genes and recurrent mutated genes (>=2 somatic mutations in particular cancer type)

Genes (26): ERCC2 MAP3K15 BRCA2 RAD51D ATM PMS2 DIS3 CYP1B1 RAD50 FANCC FANCG XRCC2 MUTYH BAP1 MSH6 PIK3C2G EPPK1 FANCM PARP3 PALB2 BRCA1 CNKSR1 MRE11 FANCA DDX11 BRIP1
Column: ncomms10086-s17.xlsx-supplementary_data_16-Unnamed_1

Genes (24): SETD2 DDX11 TP53 MORC4 PARP1 EPHB2 ATP5F1B NOTCH4 FANCA LRP2 RICTOR ATM FAT1 FLT3 PDGFRB CDH12 CDH1 MED12 BARD1 ABCC2 CARD11 FGF14 CYP2D6 BRCA2
Column: ncomms10086-s25.xlsx-supplementary_data_24-Supplementary_Data_24_Rare_germline_missense_variants_overlapping_with_recurrent_somatic_mutations_All_annotation_is_based_on_Ensembl_Release_70
Caption: Supplementary Data 24Rare germline missense variants overlapping with recurrent somatic mutations

Genes (17): FAT3 CHD4 PIK3CA DNMT3A RPL22 TP53 ERBB3 CHEK2 IDH1 CTNNB1 PIK3R1 ALPK2 VHL NFE2L2 PPP2R1A DDX11 VEZF1
Column: ncomms10086-s16.xlsx-supplementary_data_15-Supplementary_Data_15_Somatic_and_Germline_Mutation_relationship_mutually_exclusivity_co-occuring_across_12_cancer_types
Caption: Supplementary Data 15Somatic and Germline Mutation Relationship (mutual exclusive/co-occuring) across 12 cancer types. The genes used are 34 burden test significant genes and recurrent mutated genes (>= 5 somatic mutations across all cancer types)

Genes (12): PMS2 DDX11 BRCA1 FANCG EME1 BRCA2 MSH6 PIK3C2G MRE11 RAD50 XRCC2 FANCA
Column: ncomms10086-s16.xlsx-supplementary_data_15-Unnamed_1

Genes (35): FANCA XPC PIK3C2G PMS2 BCR MSH6 BRCA2 H1-4 XRCC2 EME2 DDX11 FANCM DIS3 BRCA1 PARP3 EPPK1 ERCC2 ABL2 RAD51D PALB2 RAD50 MRE11 HLA-G POLK FANCG RAD51C FANCC MAP3K15 CYP1B1 EME1 MUTYH ATM BAP1 CNKSR1 BRIP1
Column: ncomms10086-s11.xlsx-supplementary_data_10-Supplementary_Data_10_Site-based_LOH_analysis_for_rare_truncation_variants_in_624_cancer_associated_genes
Caption: Supplementary Data 10Site-based LOH analysis for rare truncation variants in 624 cancer associated genes

Genes (142): MED23 AKT3 FANCD2 ERCC2 AZGP1 BAK1 FANCC EPHA5 SERPINA1 XPC RECQL4 CNKSR1 TYR GPS2 FANCG BCR PARP2 WRN ATR ADGRA2 BRCA1 CRLF2 FLT1 RUNX1 FANCL PIK3C2G POLH AURKB SUZ12 FANCF CDKN2A PMS2 ATM IRF4 NEIL1 KAT6A BAP1 EME1 FLCN PARP4 ERCC3 IL7R TPX2 HNF1A MAP3K15 RAD51D FLT3 FAH EXT2 ABCC4 XPA ERBB3 CBLC SGK1 FANCM SLX4 EPHB2 ODAM ATRIP DIS3 SDHA NBN TET2 ROS1 RAD51B UROD TP53BP1 HAUS3 CYP1B1 FAT1 XRCC2 HGF MNDA TELO2 BARD1 POLI CHEK2 CASP8 GJB2 ESR2 H1-4 BRIP1 ABL2 MUTYH IDH1 ERCC4 ZRANB3 BUB1B ERCC1 PDCD2L ALK POLQ EME2 FGFR4 DIS3L2 USP9X HLA-G PRKDC SBDS COL7A1 H2BC5 CYP2C19 MSH6 FANCA NQO1 ACO1 EXO1 TOP3A EPPK1 SLC25A13 WDR48 BLM RAD54L NRP2 POLE APC KRAS PARP3 DNMT3A MC1R COMT SLC19A1 HFE ABCC2 DDX11 POLK MYB APOL2 MET FANCI RAD50 BRCA2 RAD52 DOCK8 PALB2 DAXX H4C5 ETV4 TRAF7 MRE11 RAD51C ITGAV
Column: ncomms10086-s8.xlsx-supplementary_data_7-Unnamed_1
Caption: Supplementary Data 7Burden analysis results for Pan-Cancer discovery cohort using rare truncation variants from 624 cancer associated genes in 3,125 Caucasian samples. The control cohort is 1039 WHI Caucasian cases

Genes (52): PRDM1 CNKSR1 ALK FLT3 USP9X EPPK1 TET2 H1-4 PARP1 TYR FGFR3 TMPRSS2 PALB2 EXT2 TIMM17A CHEK2 MYB EPHB2 ATM BUB1B DDB2 FANCG FANCI BRCA2 HFE DIS3 PDCD2L DDX11 HNF1A ABCC2 EGFR RAD51C ERCC3 BRCA1 POLI SLC25A13 AKT3 MBD1 CRLF2 FANCC POLQ ERCC2 XRCC2 COL7A1 FANCA FAT1 GJB2 PMS2 BAK1 RAD50 BCR TFG
Column: ncomms10086-s5.xlsx-supplementary_data_4-Unnamed_6
Caption: Supplementary Data 469 germline truncations validated using whole genome sequencing data

Paper: PMC4703835
